Paper: PMC5240616
Source: Rummagene, which extracts columns of genes from supplementary tables. Genes are given as human symbols even where the study used another organism, and not in the table's order.

Column: jnd-3-jnd160183.nxml--MMP
Caption: in mouse [37, 38] most of which are secreted and six are membrane bound (**Table 1**)  Matrix Metalloproteinases: their alternative names, location within tissues and chromosomes and source of activation from a pro-form. MMP: Matrix Metalloproteinase; MT(n)-MMP: Membrane Type (n = 1,2,3,4,5,6)- MMP; RASI: Rheumatoid Arthritis Sign of Inflammation, XMMP: Xenopus MMP; CA-MMP: Cysteine Array-MMP; Pump-1: plant uncoupling mitochondrial protein 1MMP-1MMP-8MMP-13MMP-18MMP-2MMP-9MMP-7SecretedMMP-14MMP-15MMP-16MMP-17MMP-24MMP-25MMP-12MMP-3MMP-10MMP-11MMP-19MMP-20MMP-21MMP-23MMP-27MMP-28
Genes (17): MMP3, MMP12, MMP27, MMP24, MMP14, MMP15, MMP23B, MMP28, MMP10, MMP2, MMP17, MMP9, MMP20, MMP13, MMP7, MMP8, MMP16
